Gene lists read by software from the paper's tables and supplementary files (Rummagene). Names were converted to human gene symbols, whatever the organism studied; row order is not kept.

Genes (6): ACTA1, ACTC1, AGL, DSG2, DYSF, LMNA
Column: nihpp-2023.02.04.527139v2.nxml--Tissue
Caption: Long-lived proteins and human diseaseheartACTA1DYSFLMNADSG2ACTC1fatliverAGL

Paper: PMC10168242
